Paper: PMC4957750
Gene lists read by software from the paper's tables and supplementary files (Rummagene). Names were converted to human gene symbols, whatever the organism studied; row order is not kept.

Column: pgen.1005858.s008.xlsx-TableS3-Unnamed_15
Caption: only for TAP2 (FDR <15%), and two were eQTLs for TAP1 (FDR = 14%) (**S3 Dataset**)  TAP2 region fecundability and eQTL analysis.(XLSX)  Click here for additional data file
Genes (7): BRD2, HLA-DMA, HLA-DMB, HLA-DOB, PSMB8, TAP1, TAP2

Column: pgen.1005858.s010.xlsx-Sheet1-Unnamed_1
Caption: smaller sample, however the HLA-F and TAP2 eQTLs remained significant at a FDR <1% (**S5 Dataset**)  315 cis-eQTLs for 111 genes at a FDR of 1% in women with European ancestry.(XLSX)  Click here for additional data file
Genes (99): ABLIM3, ALDH1A1, AQP3, ATP13A1, ATP5IF1, B3GLCT, C17orf75, C4orf33, CARD8, CDK5RAP2, CEP63, CEP89, CERS5, CHST6, CHURC1, CLHC1, CPNE1, CYP4V2, DDX24, DENND5B, EID1, EIF2AK1, EIF4E, ENOSF1, ERAP2, ERMAP, FAM171A1, FMO4, FOXRED1, FSIP1, GCN1, GNAI3, GOLIM4, GPX8, GRK4, GSDME, GSTM3, GSTT1, HLA-A, HLA-F, HLA-G, HLF, HMBOX1, HMGN1, ICE2, INPP5E, IRF5, KCTD10, KYAT3, LDAH, LIAS, MAD2L1BP, MAU2, MAVS, MED4, METTL27, MICA, MTRR, N4BP2L2, NCAPD2, NT5C3B, PAX8, PEX6, PHB1, PNMA8A, PTER, PYGB, RABEP1, RASEF, S100A10, SERPINB1, SLC44A3, SMG7, SMYD4, SNAP29, SPSB2, SRR, STAT6, TAP2, TAPBPL, TBCD, TFCP2, TFG, TH, THAP6, TIMM10, TMEM107, TMEM128, TRAPPC4, UGT2B7, VARS2, WDR41, WDR48, YBEY, ZCRB1, ZFAND2A, ZNF334, ZSCAN29, ZSWIM7

Column: pgen.1005858.s007.xlsx-Sheet1-Unnamed_14
Caption: endometrium. The results for all 189 eSNPs and their associated genes are shown in **S2 Dataset**  189 eSNPs and results with fecundability and eQTL analysis.(XLSX)  Click here for additional data file
Genes (98): ABHD12, ABLIM3, ACCS, ALDH1A1, ATP13A1, ATP5IF1, B3GLCT, C17orf75, CADM1, CARD8, CDK5RAP2, CERS5, CHST6, CHURC1, CLHC1, CPNE1, CRIPT, CYP4V2, DDX24, DENND5B, EEF1A1, EID1, EIF4E, ENOSF1, ERAP2, FAM171A1, FMO4, FOXRED1, FSIP1, GCN1, GNAI3, GOLIM4, GPX8, GRK4, GSDME, GSTT1, HAPLN1, HLA-F, HLA-G, HLF, HMGN1, ICE2, IDO2, IRF5, ITPA, KCTD10, KYAT3, LDAH, LIAS, LINS1, MAU2, MAVS, MED4, METTL27, MGMT, MICA, MRE11, MTRR, N4BP2L2, NCAPD2, NMRK1, NT5C3B, NT5E, PAX8, PEX6, PNMA8A, PPIL3, PYGB, RABEP1, RGMB, RNF167, S100A10, SMG7, SNAP29, SORBS1, SPSB2, SRP14, TAP2, TAPBPL, TFCP2, TFG, TH, THAP6, TIAM1, TIMM10, TMEM107, TMEM128, TOR1B, TRAPPC4, UGT2B7, VARS2, WDR48, YBEY, ZCRB1, ZFAND2A, ZNF334, ZSCAN29, ZSWIM7

Column: pgen.1005858.s006.xlsx-eQTL_results_cis_allpval_QCgeno-Unnamed_3
Caption: (416 unique SNPs) for 132 genes at a false discovery rate (FDR) of 1% (**S1 Dataset**)  423 cis-eQTLs for 132 genes at a FDR of 1%.(XLSX)  Click here for additional data file
Genes (120): ABHD12, ABLIM3, ACCS, ALDH1A1, AQP3, ATP13A1, ATP5IF1, B3GLCT, C17orf75, C4orf33, CADM1, CARD8, CDK5RAP2, CEP89, CERS5, CHST6, CHURC1, CLHC1, CPNE1, CRIPT, CRISP2, CYP4V2, DDX24, DENND5B, EEF1A1, EID1, EIF2AK1, EIF4E, ENOSF1, ERAP2, ERMAP, FAM171A1, FMO4, FOXRED1, FSIP1, GCN1, GNAI3, GOLIM4, GON7, GPX8, GRK4, GSDME, GSTM3, GSTT1, HAPLN1, HLA-A, HLA-F, HLA-G, HLF, HMBOX1, HMGN1, ICE2, IDO2, INPP5E, IRF5, ITPA, KCTD10, KYAT3, LDAH, LIAS, LINS1, LSG1, MAU2, MAVS, MED4, METTL27, MGMT, MICA, MRE11, MTRR, N4BP2L2, NCAPD2, NGEF, NMRK1, NT5C3B, NT5E, PAX8, PEX6, PNMA8A, PPIL3, PTER, PYGB, RABEP1, RASEF, RGMB, RNF167, S100A10, SERPINB1, SMG7, SMYD4, SNAP29, SORBS1, SPSB2, SRP14, SRR, STAT6, TAP2, TAPBPL, TBCD, TFCP2, TFG, TH, THAP6, TIAM1, TIMM10, TMEM107, TMEM128, TOR1B, TRAPPC4, UBR7, UGT2B7, VARS2, WDR41, WDR48, YBEY, ZCRB1, ZFAND2A, ZNF334, ZSCAN29, ZSWIM7
